Paper: PMC11933196
Gene lists read by software from the paper's tables and supplementary files (Rummagene). Names were converted to human gene symbols, whatever the organism studied; row order is not kept.

Column: 240_2025_1723_MOESM2_ESM.docx-0-Gene
Genes (42): CYP24A1, SLC22A12, CASR, ATP7B, AP2S1, SI, CLDN19, SLC12A1, HPRT1, CLDN16, ATP6V1B1, SLC26A1, MOCS1, OPLAH, GCM2, OCRL, ABCC6, HGD, MOCS2, CLCNKB, SLC2A9, GRHPR, MOCOS, AGXT, XDH, APRT, ALPL, GNA11, CLCN5, SLC7A9, PTH1R, AGPAT2, SLC34A3, HOGA1, KLHL3, FAM20A, VDR, SLC34A1, SLC3A1, KCNJ1, ATP6V0A4, CA2
